Paper: PMC6370205
Gene lists read by software from the paper's tables and supplementary files (Rummagene). Names were converted to human gene symbols, whatever the organism studied; row order is not kept.

Column: pone.0211896.s001.xls-Sheet1-Unnamed_1
Caption: All primary data are shown in **S1 Table**  Individual results of mRNA expression.(XLS)  Click here for additional data file
Genes (16): CCL17, CCL22, CCL3, CCL5, CCR7, CD80, CD86, CXCL10, CXCL16, CXCL8, CXCL9, IL13, IL18, IL1A, IL4, TNF
